Paper: PMC8358877
Gene lists read by software from the paper's tables and supplementary files (Rummagene). Names were converted to human gene symbols, whatever the organism studied; row order is not kept.

Column: JCMM-25-7825-s002.xlsx-Sheet1-Unnamed_1
Caption: was applied with a cut‐off level described in the Methodology Section (supplementary Data file **2**)  Supplementary Material  Click here for additional data file
Genes (54): MIB1 UBAP2L STOML2 RAB2A ATE1 HECTD1 USP13 ADAM9 GIGYF2 FBN2 CEP350 PRRC2B BRD4 PTBP2 TMED5 RAB1A SPART DDX21 ETFA ALG5 PRKAR2B RAB10 FBN1 RAB14 GNG5 CUL2 RALA ITGB1 ZC3H7A SEPSECS MARK2 TBCA RAB7A RDX ATP13A3 HS2ST1 ZDHHC5 HYOU1 SBNO1 AGPS SNIP1 GGCX NDFIP2 PLAT SCCPDH WASHC4 DCAF7 ZNF503 MARK1 MYCBP2 EDEM3 PLEKHA5 RAE1 RHOA
